Paper: PMC11189801
Gene lists read by software from the paper's tables and supplementary files (Rummagene). Names were converted to human gene symbols, whatever the organism studied; row order is not kept.

Column: qzae003.nxml-Table_1-Gene
Genes (19): BACH2, BCL2L1, CASK, CD109, CD69, CENPF, FRMD4B, HDAC7, IL17RA, IL2RB, IL32, KIF3B, LMNA, LTB, MKI67, MYO1E, SLC41A2, STRBP, TC2N
